Paper: PMC5025886
Source: Rummagene, which extracts columns of genes from supplementary tables. Genes are given as human symbols even where the study used another organism, and not in the table's order.

Column: srep33362-s4.xls-a_WT_3_m_vs_2_d-Unnamed_2
Caption: Supplementary Table 3
Genes (246): ACADL, ACADM, ACADSB, ACSL1, ACTA1, ACTB, ACTC1, ACTR3, ADSS1, AGL, AHNAK, AHSG, AK1, ALDOA, ALDOC, AMPD1, ANKRD2, ANXA1, ANXA2, ANXA5, ANXA6, APOA1, ARHGDIA, ASPN, ATP1A2, ATP1B1, ATP2A1, ATP5F1A, ATP5PB, ATP5PF, CA3, CALR, CAPN3, CAPZA2, CAPZB, CASQ1, CASQ2, CCT2, CCT3, CCT4, CCT5, CCT6A, CCT7, CCT8, CFL1, CKM, CLTC, COL6A1, COL6A3, COX5A, CPT1B, CPT2, CSRP3, DARS1, DDX17, DES, DHX9, DNAJB4, DUSP3, ECI2, EEF1A1, EEF1B2, EEF1G, EEF2, EHD1, EIF5, ENO2, ENO3, ETFA, ETFDH, FABP3, FBN1, FBP2, FN1, FSCN1, FXR1, GAPDH, GDI2, GLO1, GPI, GSN, H1-5, H2AC20, H2BC3, HADHA, HADHB, HNRNPA1, HNRNPA2B1, HNRNPA3, HNRNPF, HNRNPK, HNRNPU, HSD17B10, HSP90AA1, HSP90AB1, HSP90B1, HSPA4, HSPA5, HSPA9, HSPD1, HSPG2, KPNB1, LAMA2, LAMB1, LAMC1, LDB3, LDHA, LDHB, LMCD1, LMNA, LMNB1, LONP1, LRPPRC, MACROD1, MAP4, MATR3, MB, MSN, MYBPC1, MYBPC2, MYBPH, MYH13, MYH2, MYH4, MYH9, MYL1, MYL11, MYL6, MYOM1, MYOM2, MYOM3, MYOZ1, NACA, NAP1L4, NAPA, NDUFC2, NDUFV3, NEB, NES, NPM1, PABPC4, PACSIN3, PBXIP1, PCBP1, PCBP2, PCMT1, PDHA1, PDLIM5, PFN1, PGAM1, PGAM2, PGK1, PGM1, PHB2, PKM, PLG, POSTN, PPA1, PPIA, PPP2CA, PREP, PRXL2B, PSMC1, PYGM, RAB10, RAB18, RACK1, RAN, RANBP1, RHOA, RPL11, RPL12, RPL14, RPL18, RPL21, RPL22, RPL27, RPL30, RPL4, RPL5, RPL6, RPL7A, RPL8, RPL9, RPLP0, RPLP2, RPN1, RPS10, RPS11, RPS12, RPS13, RPS15, RPS16, RPS17, RPS18, RPS20, RPS25, RPS27A, RPS3, RPS4X, RPS7, RPS8, RPSA, RTN2, RTRAF, SDHB, SERBP1, SERPINH1, SGTA, SH3BGR, SLC25A6, SPTB, SPTBN1, ST13, SYNCRIP, TAGLN2, TCP1, TGFBI, TGM2, THBS4, TLN1, TMOD4, TMSB4X, TNNC2, TNNI2, TPI1, TPM1, TPM4, TTN, TUBA4A, TUBB, TUBB4B, TUFM, UBA1, UNC45B, USO1, USP5, VDAC2, VIM, WDR1, YBX1, YBX3, YWHAB, YWHAH, YWHAQ, YWHAZ

Column: srep33362-s4.xls-b_WT_3_m_vs_2_d_in_one_group-Unnamed_2
Caption: Supplementary Table 3
Genes (86): ADPRHL1, AFP, ALDH6A1, ANXA7, APOA4, CAPRIN1, CAV1, CBX3, CCHCR1, CKAP4, CRKL, CYB5R3, CYRIB, DDAH1, DNAJA4, DNM1L, EIF3B, EIF4A2, ELAVL1, EMILIN1, F2, FDPS, FETUB, FIS1, FUS, G3BP1, GLRX, GLUL, GSTO1, HDLBP, HNRNPC, HNRNPR, HSPB7, HSPB8, ILF2, ILF3, IQGAP1, ITGB1, ITIH4, JCHAIN, KARS1, LAMA4, LETM1, LIMCH1, LMNB2, LMOD2, MACROH2A1, MAT2A, MLEC, MPC2, MPZ, MYBBP1A, MYH10, NAP1L1, NARS1, NDUFS5, NIPSNAP3B, PA2G4, PDIA4, PLIN5, PSMB4, PTBP1, PTGES2, QDPR, RAB11B, RAP1A, RBBP4, RBM3, RBMX, RPL17, RPL23, RPS3A, RPS9, SEPTIN11, SEPTIN7, SLC25A13, SRSF1, SRSF7, SSB, TIMM44, TNXB, TRAP1, U2AF1, VARS2, VPS35, YBX1

Column: srep33362-s4.xls-g_less_ab_in_3_m_Cluster_1-Proteins_related_to_translation_being_less_abbundant_in_muscles_of_3_month_old_WT_animals_as_compared_to_muscles_of_2_day_old_WT_animals
Caption: Supplementary Table 3
Genes (49): DARS1, EEF1B2, EEF1G, EEF2, EIF3B, EIF4A2, EIF5, KARS1, NACA, NARS1, PABPC4, RBM3, RPL11, RPL12, RPL14, RPL17, RPL18, RPL21, RPL22, RPL23, RPL27, RPL30, RPL4, RPL5, RPL6, RPL7A, RPL8, RPL9, RPLP0, RPLP2, RPS10, RPS11, RPS12, RPS13, RPS15, RPS16, RPS17, RPS18, RPS20, RPS25, RPS27A, RPS3, RPS3A, RPS7, RPS8, RPS9, RPSA, TUFM, VARS2

Column: srep33362-s5.xls-a_DMD_3_m_vs_2_d-Unnamed_2
Caption: Supplementary Table 4
Genes (167): A2M, ACAA2, ACADL, ACADM, ACADSB, ACAT1, ACO2, ACSL1, ACTB, ACTR3, ADSS1, AIFM1, AKR1B1, ALB, ALDOA, ALDOC, ANKRD2, ANXA1, ANXA2, ANXA5, ATP1A2, ATP1B1, ATP5F1A, ATP5F1B, ATP5MF, ATP5PB, ATP5PF, ATP5PO, CA3, CALR, CASQ2, CHCHD3, CKM, COL15A1, COL4A2, COQ8A, COX4I1, COX5A, COX6A2, COX6B1, COX6C, COXFA4, CTSB, CYCS, DDX17, DECR1, DHX9, DLD, DLST, DNAJB4, ECHS1, ECI2, ENO3, ETFA, ETFDH, FBN1, FBP2, FH, FLNC, FN1, GAPDH, GATD3, GOT1, GOT2, GPI, GSN, GSTP1, H1-5, HADHA, HADHB, HIBADH, HNRNPA1, HNRNPA2B1, HNRNPA3, HNRNPK, HNRNPU, HSD17B10, HSP90B1, HSPA5, HSPA9, HSPD1, HSPG2, IDH3A, IDH3B, IDH3G, IMMT, LAMA2, LAMB1, LAMC1, LCP1, LDHA, LMNB1, LONP1, LRPPRC, MATR3, MB, MDH1, MDH2, MT-CO2, MYBPC2, MYH2, MYL1, MYOM2, MYOT, NACA, NDUFA10, NDUFA8, NDUFB10, NDUFB4, NDUFC2, NDUFS1, NDUFS2, NDUFS3, NDUFS6, NDUFS7, NDUFV1, NDUFV2, NDUFV3, NPM1, PABPC4, PDHA1, PDHB, PGAM2, PGK1, PGM1, PHB2, PKM, PRDX3, PRXL2B, PYGM, RAB18, RAN, RANBP1, RNH1, RPL12, RPL21, RPL7A, RPL8, RPS8, SDHA, SDHB, SDHC, SERPINH1, SLC25A4, SPTB, SUCLA2, SUCLG1, SYPL2, TAGLN2, TCAP, TF, TGFBI, TGM2, THBS4, TMOD1, TNNC2, TPI1, TPM4, TUFM, TXN, UGP2, UQCRC1, UQCRFS1, UQCRH, VDAC2, VIM, YWHAH

Column: srep33362-s5.xls-b_DMD_3_m_vs_2_d_in_one_group-Unnamed_2
Caption: Supplementary Table 4
Genes (21): ADPRHL1, AFP, ARHGDIB, ART3, ATP5MK, CAPG, CHCHD2, CILP, CRKL, FH, GLUL, GPX1, H3-3A, LGALS3, LOX, MPZ, NAMPT, PCOLCE, PDK4, PLIN5, TIMM44

Column: srep33362-s7.xls-a_3_m_DMD_vs_WT-Unnamed_2
Caption: Supplementary Table 6
Genes (203): ACO2, ACTA1, ACTB, ACTC1, ACTR3, ADSL, ADSS1, AGL, AHNAK, AK1, AKR1B1, ALDOA, ALDOC, AMPD1, ANKRD2, ANXA1, ANXA11, ANXA2, ANXA5, ANXA6, APOA1, ARHGDIA, ASPN, ATP2A1, ATP5F1A, ATP5F1B, BAG3, BGN, CALR, CAPZA2, CASQ1, CASQ2, CCT7, CFL1, CKM, CKMT2, CLTC, COL12A1, COL6A1, COL6A3, COX4I1, COX5A, COX6A2, COX6B1, CRAT, CSRP3, CTSB, DCN, DDX17, DES, DHRS7C, DHX9, DUSP3, EEF1A1, EEF1A2, EHD1, ENO1, ENO2, ENO3, FAM47E-STBD1, FN1, FSCN1, GAPDH, GATD3, GLO1, GOT1, GOT2, GPI, GSN, H1-5, HADHB, HNRNPA1, HNRNPA2B1, HNRNPA3, HNRNPF, HNRNPK, HNRNPU, HP, HRG, HSP90B1, HSPA4, HSPA5, HSPB6, IDH3A, IDH3B, ITIH1, KPNB1, LCP1, LDHA, LDHB, LMNA, LMNB1, LUM, MACROD1, MAP4, MATR3, MDH2, MSN, MYBPC1, MYBPC2, MYBPH, MYH1, MYH13, MYH3, MYH4, MYH9, MYL1, MYL11, MYL6, MYLK2, MYOM2, MYOM3, MYOZ1, MYPN, NACA, NDUFA10, NDUFB10, NDUFS1, NDUFS3, NDUFS7, NDUFV1, NDUFV2, NEB, NES, NPM1, PABPC4, PACSIN3, PBXIP1, PCBP2, PCMT1, PDHA1, PDHB, PFN1, PGAM1, PGAM2, PGK1, PGM1, PGP, PHKB, PKM, POSTN, PPIA, PPP1R3A, PRDX1, PYGM, RACK1, RAD23B, RANBP1, RHOA, RNH1, RPL11, RPL12, RPL27, RPL30, RPL5, RPL7A, RPLP0, RPLP2, RPS10, RPS11, RPS17, RPS18, RPS20, RPS4X, RPS7, RPS8, RPSA, RTN2, RYR1, SDHA, SERBP1, SERPINH1, SH3BGR, SLC25A4, SPTBN1, ST13, SUCLA2, SYPL2, TAGLN2, TF, TGFBI, TGM2, THBS4, TLN1, TMOD4, TMSB4X, TNNC2, TNNI2, TPI1, TPM1, TPM4, TUBA4A, TUBB, TUBB4B, TXN, UBA1, VCL, VIM, XIRP1, YBX3, YWHAB, YWHAH, YWHAZ

Column: srep33362-s7.xls-b_3_m_DMD_vs_WT_in_one_group-Unnamed_2
Caption: Supplementary Table 6
Genes (70): AKAP12, ARHGDIB, CALD1, CAPG, CAPRIN1, CARHSP1, CBX3, CCHCR1, CFI, CILP, CKAP4, CLU, CNDP2, CYB5R3, DMD, EIF6, ELAVL1, EMILIN1, ESYT1, F2, FDPS, FIS1, FUS, GAMT, GLRX, GPX1, HNRNPC, HNRNPD, HNRNPR, ILF2, ILF3, IQGAP1, ITIH2, ITIH4, KARS1, LGALS3, LIMS1, LMNB2, LMOD2, LOX, LRPAP1, MAPRE1, MYBBP1A, MYH10, NAP1L1, NDUFS5, PCOLCE, PDIA4, PSAP, PSMB4, PTBP1, RAP1A, RBBP4, RBMX, RPL17, RPL23, RPL24, RRBP1, SEPTIN11, SEPTIN7, SH3BGRL, SRSF1, SRSF7, SSB, TMPO, TNC, TNXB, UTRN, VARS2, VTN

Column: srep33362-s7.xls-d_more_ab_in_DMD_-_Cluster_1-Proteins_related_to_translation_being_more_abundant_in_muscles_of_3_month_old_DMD_animals_as_compared_to_muscles_of_3_month_old_WT_animals
Caption: Supplementary Table 6
Genes (25): EIF6, KARS1, NACA, PABPC4, RPL11, RPL12, RPL17, RPL23, RPL24, RPL27, RPL30, RPL5, RPL7A, RPLP0, RPLP2, RPS10, RPS11, RPS17, RPS18, RPS20, RPS7, RPS8, RPSA, RRBP1, VARS2

Column: srep33362-s7.xls-j_less_ab_DMD_-_Cluster_2-Proteins_related_to_muscle_being_less_abundant_in_muscles_of_3_month_old_DMD_animals_as_compared_to_muscles_of_3_month_old_WT_animals
Caption: Supplementary Table 6
Genes (18): ACTA1, ACTC1, ALDOA, CKMT2, GAMT, MYBPC2, MYH1, MYH13, MYH4, MYL1, MYLK2, MYOM2, PGAM2, RYR1, TMOD4, TNNC2, TNNI2, TPM1

Column: srep33362-s2.xls-a_List_of_identified_proteins-Unnamed_2
Caption: Supplementary Table 1
Genes (1036): A1BG, A2M, AAMDC, AARS1, AASS, ABI3BP, ABRACL, ACAA1, ACAA2, ACAD8, ACADL, ACADM, ACADS, ACADSB, ACAT1, ACO1, ACO2, ACOT6, ACP1, ACSL1, ACSL4, ACSS2, ACTB, ACTC1, ACTN2, ACTR1A, ACTR3, ACY1, ADH5, ADHFE1, ADPRHL1, ADSL, AEBP1, AFP, AGL, AGT, AHCY, AHNAK, AIFM1, AIMP1, AK1, AK2, AK3, AKAP1, AKAP12, AKR1A1, AKR7A2, ALB, ALDH2, ALDH3A2, ALDH4A1, ALDH6A1, ALDH7A1, ALDH9A1, ALDOA, ALDOC, AMPD1, ANK2, ANKRD2, ANXA1, ANXA11, ANXA5, ANXA6, ANXA7, ANXA8, AOC3, AP2A1, AP2B1, APEX1, API5, APOA1, APOA2, APOA4, APOC3, APOD, APOE, APOO, AQP1, ARCN1, ARF1, ARF4, ARHGDIA, ARHGDIB, ARPC3, ARPC4, ARPC5, ART3, ASNS, ASPN, ATOX1, ATP1A2, ATP1B1, ATP2A1, ATP2A2, ATP2B1, ATP5F1A, ATP5F1B, ATP5F1D, ATP5ME, ATP5MF, ATP5MG, ATP5MK, ATP5PB, ATP5PF, ATP5PO, ATP6V1G1, B2M, BAG3, BBOF1, BCAM, BCAP31, BCAT2, BCL2L13, BGN, BLVRB, BTBD10, BTF3, C3, C4A, CA14, CA3, CAB39, CACNA1S, CACNA2D1, CACNB1, CACNG1, CACYBP, CALD1, CALR, CALU, CAMK2D, CAND2, CANX, CAP1, CAP2, CAPG, CAPN1, CAPRIN1, CAPZA2, CAPZB, CARHSP1, CARNS1, CASQ1, CASQ2, CAST, CAT, CAV1, CAV3, CAVIN2, CAVIN3, CAVIN4, CBX3, CCT2, CCT3, CCT4, CCT5, CCT6A, CCT7, CCT8, CD36, CD59, CDC37, CDC42, CFB, CFI, CFL1, CFL2, CHCHD2, CHCHD3, CHORDC1, CILP, CIRBP, CKAP4, CKB, CKM, CKMT2, CLEC3B, CLIC4, CLTC, CLU, CLUH, CNBP, CNN2, COBL, COL14A1, COL15A1, COL1A1, COL1A2, COL3A1, COL4A1, COL4A2, COL5A1, COL5A2, COL6A1, COL6A3, COMT, COPA, COPB1, COPB2, COPG1, COPG2, COPS2, COPS3, COPS4, COQ3, COQ5, COQ6, COQ8A, COQ9, COX17, COX4I1, COX5A, COX6A2, COX6B1, COX6C, COX7A1, COX7A2, COXFA4, CP, CPSF6, CPT1B, CPT2, CRAT, CRKL, CRYAB, CS, CSE1L, CSN2, CSRP1, CSRP3, CST3, CTNNA1, CTSB, CUL5, CUTA, CYB5R1, CYRIB, DARS1, DAZAP1, DBI, DBNL, DCN, DCTN1, DCTN3, DCUN1D1, DDAH1, DDB1, DDX1, DDX17, DDX21, DDX3X, DDX6, DECR1, DEK, DENR, DES, DHRS4, DHRS7, DHRS7C, DHX15, DHX9, DKC1, DLST, DMD, DNAJA1, DNAJA4, DNAJB4, DNAJC11, DPT, DPY30, DTD1, DTNA, DUSP3, DYNC1I2, DYNLL2, DYNLT1, ECH1, ECHS1, ECI2, EEF1A2, EEF1B2, EEF1D, EEF1G, EEF2, EFHD2, EHD1, EHD2, EIF1, EIF2S1, EIF2S3, EIF4A2, EIF4E, EIF4G1, EIF4H, EIF5, EIF6, ELAVL1, ELOB, ELOC, EMILIN1, EMILIN3, ENDOG, ENO1, ENO2, ENO3, EPB41L2, EPRS1, ERH, ERP29, ERP44, ESD, ESYT1, ETF1, ETFA, ETFB, ETFDH, EWSR1, EZR, F2, FABP3, FABP4, FABP5, FAH, FAM162A, FAM47E-STBD1, FANCD2, FARSA, FBL, FBLN5, FBN1, FBP2, FDPS, FERMT2, FERMT3, FETUB, FGA, FGB, FH, FHOD1, FIS1, FITM1, FKBP3, FLNC, FMOD, FN1, FSCN1, FXR1, G3BP1, G3BP2, G6PD, GAMT, GAPDH, GATAD2B, GBP1, GBP4, GC, GCN1, GDI1, GDI2, GLO1, GLOD4, GLRX3, GLRX5, GLUD1, GMPR, GORASP2, GOT1, GOT2, GPD2, GPI, GPRASP3, GPX1, GPX4, GRB2, GRHPR, GSN, GSTK1, GSTO1, GSTP1, GSTZ1, GYG1, GYS1, H1-10, H1-5, H2AC20, H2AX, H2AZ2, H2BC5, HACL2, HADHB, HAGH, HBB, HDGF, HDLBP, HEBP1, HERC6, HHATL, HINT1, HINT2, HMGB1, HMGCL, HNRNPA0, HNRNPA1, HNRNPA2B1, HNRNPA3, HNRNPC, HNRNPD, HNRNPDL, HNRNPF, HNRNPH1, HNRNPK, HNRNPM, HNRNPR, HNRNPU, HP, HP1BP3, HPX, HRC, HRG, HSD17B10, HSD17B12, HSDL2, HSP90AB1, HSPA1B, HSPA2, HSPA4, HSPA5, HSPA9, HSPB6, HSPB7, HSPB8, HSPD1, HSPG2, HTRA1, HUWE1, IDH1, IDH2, IDH3A, IDH3B, IDH3G, IGF2, IGFBP2, IL18, IL6ST, ILF2, ILF3, IMMT, IMPA1, IPO5, IPO7, IQGAP1, ITGB1, ITGB1BP2, ITIH1, ITIH2, ITIH3, ITIH4, IVD, JCHAIN, JPH1, JPH2, KARS1, KERA, KGD4, KIF5B, KLHL31, KLHL40, KPNB1, KRT10, KTN1, KYAT3, LAMA4, LAMB1, LAMB2, LAMC1, LAMTOR1, LARS1, LCP1, LDB3, LDHA, LDHB, LETM1, LGALS3, LGMN, LHPP, LIMCH1, LIMS1, LIPE, LMCD1, LMNA, LMNB1, LMNB2, LMOD2, LMOD3, LONP1, LOX, LRP1, LRPAP1, LRPPRC, LSM2, LTA4H, LUM, MACROD1, MACROH2A1, MAP1B, MAP2K1, MAP2K3, MAP4, MAPK12, MAPK1IP1L, MAPRE1, MARCKS, MATR3, MB, MBNL1, MCEE, MCU, MDH1, MDH2, ME3, MGLL, MICOS13, MIF, MLEC, MMP2, MPC2, MPDZ, MPZ, MRPL10, MRPL11, MRPL49, MRPS35, MSI2, MSN, MT-ATP6, MT-ATP8, MT-CO1, MT-ND1, MTARC2, MTCH2, MTHFD1, MTPN, MTUS2, MTX2, MUSTN1, MVP, MYBBP1A, MYBPC1, MYBPC2, MYBPH, MYH1, MYH10, MYH13, MYH2, MYH3, MYH4, MYH6, MYH7, MYH7B, MYH9, MYL1, MYL11, MYL3, MYL4, MYL5, MYL6, MYLK2, MYO18A, MYO1C, MYOM1, MYOM2, MYOM3, MYOT, MYOZ1, MYPN, NACA, NAP1L1, NAP1L4, NAPA, NARS1, NASP, NDUFA10, NDUFA11, NDUFA12, NDUFA13, NDUFA5, NDUFA8, NDUFAB1, NDUFB1, NDUFB10, NDUFB11, NDUFB2, NDUFB3, NDUFB4, NDUFB5, NDUFB7, NDUFB9, NDUFC2, NDUFS1, NDUFS2, NDUFS3, NDUFS5, NDUFS6, NDUFS7, NDUFV1, NDUFV2, NDUFV3, NEB, NEDD8, NES, NEXN, NHP2, NIBAN1, NID2, NIPSNAP3B, NME2, NMT1, NNT, NONO, NOP56, NPEPPS, NPM1, NRAP, NSFL1C, NT5C2, OBSCN, OLA1, OLFML3, OR5J2, OSTC, OTUB1, PA2G4, PABPC1, PABPC4, PACSIN3, PALMD, PANK4, PARK7, PARVA, PBXIP1, PCBP1, PCBP2, PCCB, PCMT1, PCOLCE, PDAP1, PDCD5, PDCD6IP, PDHA1, PDHB, PDHX, PDIA4, PDLIM3, PDLIM5, PDP1, PDXK, PEA15, PEBP1, PEPD, PFDN2, PFDN5, PFKL, PFKM, PFN1, PFN2, PGAM1, PGAM2, PGD, PGK1, PGM1, PGP, PGRMC2, PHB2, PHGDH, PHKB, PHPT1, PIN1, PKIA, PKM, PLCL1, PLEC, PLG, PLIN2, PLIN4, PLIN5, PLP2, PLS3, PNPO, POR, POSTN, PPA1, PPIA, PPM1B, PPP1CB, PPP1R1B, PPP1R3A, PPP1R7, PPP2CA, PPP2R1A, PPP2R2A, PPP5C, PRDX1, PRDX2, PRDX3, PRDX4, PRDX5, PRDX6, PRELP, PREP, PRKACA, PRKAR1A, PRKAR2A, PRKCSH, PRMT1, PROB1, PROC, PRPF19, PRXL2A, PRXL2B, PSAP, PSMA2, PSMA5, PSMA6, PSMA7, PSMA8, PSMB1, PSMB4, PSMB6, PSMC1, PSMC2, PSMC3, PSMC5, PSMC6, PSMD11, PSMD12, PSMD13, PSMD14, PSMD2, PSMD4, PSMD6, PSMD8, PSME1, PSME2, PSPC1, PTCD3, PTGES2, PTGES3, PTPA, PTX3, PURA, PVALB, PYGL, PYGM, PYURF, RAB10, RAB11B, RAB14, RAB18, RAB1B, RAB2B, RAB5B, RAB6A, RAB7A, RAC1, RACK1, RAD23B, RALA, RAN, RANBP1, RAP1A, RARS1, RBBP4, RBM3, RBM39, RBMX, RBP4, RCN1, RCSD1, RDX, RHOA, RHOG, RPL10A, RPL11, RPL12, RPL13, RPL13A, RPL14, RPL15, RPL17, RPL18, RPL18A, RPL21, RPL22, RPL23, RPL24, RPL27, RPL29, RPL3, RPL30, RPL31, RPL32, RPL35, RPL38, RPL4, RPL5, RPL6, RPL7A, RPL8, RPL9, RPLP0, RPLP2, RPN1, RPN2, RPS10, RPS11, RPS12, RPS13, RPS16, RPS17, RPS18, RPS20, RPS21, RPS23, RPS25, RPS26, RPS27, RPS27A, RPS27L, RPS28, RPS29, RPS3, RPS3A, RPS4X, RPS5, RPS6, RPS6KA3, RPS7, RPS8, RPS9, RRAS, RRBP1, RTCB, RTN2, RTN4, RTRAF, RUVBL1, RYR1, S100A13, S100A6, SAE1, SAMM50, SAR1B, SART1, SCFD1, SCN2A, SDHA, SDHB, SDHC, SEC13, SEC22B, SEC23A, SEC31A, SELENBP1, SEPTIN11, SEPTIN7, SEPTIN9, SERBP1, SERPINH1, SET, SFRP2, SGCA, SGTA, SH3BGR, SH3BGRL, SLC25A12, SLC25A13, SLC25A20, SLC25A3, SLC25A4, SLC27A1, SLIRP, SMPX, SMTN, SMYD1, SNRPC, SNRPD1, SNRPD2, SNRPD3, SNRPE, SNTA1, SNTB1, SNU13, SOD1, SOD2, SORBS1, SPATS2L, SPR, SPTB, SPTBN1, SQSTM1, SRI, SRL, SRRT, SRSF6, SRSF7, SSB, SSR4, ST13, STAT1, STOML2, STRAP, STT3B, SUB1, SUCLA2, SUCLG1, SUCLG2, SUGT1, SURF4, SYNCRIP, SYNM, SYNPO2, SYNPO2L, SYPL2, TAGLN, TAGLN2, TALDO1, TCAP, TCP1, TECR, TF, TFRC, TGFBI, TGM2, THBS1, THBS4, THY1, TIMM13, TIMM44, TIMM50, TIMM8A, TIMM8B, TINAGL1, TLN1, TMED10, TMEM109, TMEM38A, TMEM65, TMOD1, TMOD4, TMPO, TMSB10, TMSB4X, TNNC2, TNNI1, TNNI2, TNNT1, TNPO1, TNS1, TOMM22, TOMM70, TPI1, TPM1, TPM2, TPM3, TPM4, TPPP3, TPT1, TRAP1, TRIM72, TST, TTN, TTR, TUBA1A, TUBA4A, TUBB2B, TUBB3, TUBB4A, TUBB4B, TUFM, TWF2, TXLNB, TXN, TXNDC17, TXNL1, TXNRD1, U2AF1, UBA1, UBE2D2, UBE2I, UBE2L3, UBE2N, UBE2V1, UBL4A, UBXN4, UCHL1, UCHL3, UFM1, UGDH, UGP2, UNC45B, UQCR10, UQCRC1, UQCRFS1, UQCRQ, USO1, USP24, USP28, USP37, USP5, UTRN, VAMP3, VAPB, VAT1, VCAN, VCL, VDAC1, VDAC2, VIM, VPS35, VTN, WARS1, WDR1, XIRP1, XIRP2, XPNPEP1, XPO1, YARS1, YBX1, YBX3, YWHAB, YWHAG, YWHAH, YWHAQ, YWHAZ, ZNF518B, ZYX

Column: srep33362-s6.xls-a_2_d_DMD_vs_WT-Unnamed_2
Caption: Supplementary Table 5
Genes (31): ALB, CCT2, CCT5, EEF1A2, EEF1B2, EEF1G, EEF2, ENO3, FLNC, FXR1, GAPDH, H1-5, HSP90B1, LDHA, MYH13, PDLIM3, PDLIM5, PGM1, PKM, RPL27, RPS10, RPS15, RPS4X, RPS7, SERPINH1, TCAP, TNNC2, TPT1, TXN, XIRP1, YWHAH

Column: srep33362-s6.xls-b_2_d_DMD_vd_WT_in_one_group-Unnamed_2
Caption: Supplementary Table 5
Genes (8): ATP5MK, CAV1, DMD, JCHAIN, PEPD, PTGES2, PTX3, RPL32

Column: srep33362-s6.xls-f_less_ab_in_DMD_-_Cluster_1-Proteins_related_to_translation_being_less_abundant_in_muscles_of_2_day_old_DMD_animals_as_compared_to_muscles_of_2_day_old_WT_animals
Caption: Supplementary Table 5
Genes (8): EEF1A2, EEF1B2, EEF1G, EEF2, RPL27, RPS10, RPS15, RPS7

Column: srep33362-s3.xls-10_non_affected_proteins-Gene
Caption: Supplementary Table 2
Genes (10): BIN1, CFL2, ESD, HSPA1B, NPEPPS, PLEC, PPP2R1A, PRDX2, PSMA7, PSMC6

Column: srep33362.nxml--Gene
Caption: DAVID enrichment analysis of the 38 proteins with lower abundance in DMD samples (**Table 2**)  List of proteins less abundant in muscle of 2-day-old DMD pigs compared to age matched WT pigsTNNC2CCT5CCT2RPL27EEF2RPS10RPS4HSP90B1LOC100155139RPS15 RIGPKMEEF1DENO3RPS2EEF1B2LOC100523874GAPDHEEF1GRPS7FXR1PFMKEEF1A2PGM1SERPINH1TPT1LDHAALBLOC100737103IGHGPTGES2PEPDIGJLOC100512614DMD
Genes (27): ALB, CCT2, CCT5, DMD, EEF1A2, EEF1B2, EEF1D, EEF1G, EEF2, ENO3, FXR1, GAPDH, HSP90B1, JCHAIN, LDHA, PEPD, PGM1, PKM, PTGES2, RPL27, RPS10, RPS2, RPS4X, RPS7, SERPINH1, TNNC2, TPT1
